Gene lists read by software from the paper's tables and supplementary files (Rummagene). Names were converted to human gene symbols, whatever the organism studied; row order is not kept.

Genes (11): AMY2B, CRP, CTSD, FABP5, FGA, GPNMB, LTBP4, LTF, MERTK, NRGN, TTR
Column: DAD2-14-e12286-s002.xlsx-Table_S4-Unnamed_20
Caption: or homologous genes into protein scores and pooled the data (5039 proteins, see Table **S1**)  Supporting information  Click here for additional data file

Genes (14): ANG, CD81, CD9, CEL, CHRDL1, CTSD, DCN, ENPP2, IGFBP7, LTBP4, PRSS1, SLC5A5, SOD3, THBS2
Column: DAD2-14-e12286-s002.xlsx-Table_S4-Unnamed_65
Caption: or homologous genes into protein scores and pooled the data (5039 proteins, see Table **S1**)  Supporting information  Click here for additional data file

Genes (12): ADAM9, ARSA, CPE, CTSA, CTSZ, FBLN1, ITM2B, MANBA, MB, NID2, SOD3, SPARC
Column: DAD2-14-e12286-s002.xlsx-Table_S4-Unnamed_85; DAD2-14-e12286-s002.xlsx-Table_S4-Unnamed_120
Caption: or homologous genes into protein scores and pooled the data (5039 proteins, see Table **S1**)  Supporting information  Click here for additional data file

Genes (808): A2M, ABCA2, ABCB9, ABHD14A, ABI3BP, ACE, ACHE, ACTA1, ACTB, ACTBL2, ACTG1, ADA2, ADAM11, ADAMTS4, ADAMTS8, ADGRB3, ADGRL1, ADGRL3, ADIPOQ, AEBP1, AFM, AGA, AGT, AHSG, AJAP1, ALB, ALCAM, ALDOA, ALDOC, AMBP, AMY2B, ANGPTL2, ANPEP, ANXA5, AP2B1, APCS, APLP1, APOA1, APOA2, APOA4, APOC2, APOC3, APOD, APOH, APOL1, APOM, ARMH4, ART3, ASAH1, ASPH, ATF6B, ATP6AP1, ATP6AP2, ATRN, AXL, AZGP1, B3GNT2, B3GNT9, B4GALT1, B4GAT1, BCAN, BCHE, BGN, BLMH, BMP1, BPNT2, BSG, BTD, C11orf87, C16orf89, C1QTNF3, C1QTNF4, C1R, C1S, C1orf56, C2, C3, C4B, C4BPA, C5, C6, C7, C8A, C8G, CA1, CA11, CA2, CACHD1, CACNA2D3, CADM1, CADM2, CADM4, CALB1, CALCA, CALM1, CALR, CANT1, CANX, CAPG, CARTPT, CBLN2, CBLN3, CBLN4, CBR1, CBR3, CCER2, CCK, CCL14, CCN2, CCN3, CD14, CD163, CD55, CD5L, CD93, CD99L2, CDH10, CDH11, CDH13, CDH15, CDH2, CDH5, CDH6, CDH7, CDH8, CEMIP, CENPF, CETP, CFB, CFH, CFHR1, CFHR2, CFI, CFL1, CFP, CHAD, CHI3L1, CHL1, CHRD, CHST15, CKB, CLEC11A, CLEC3B, CLIC1, CLIC4, CLN5, CLSTN1, CLSTN2, CLSTN3, CLU, CNDP1, CNR1, CNTN2, CNTN3, CNTN4, CNTN6, CNTNAP2, CNTNAP4, CNTNAP5, COCH, COL12A1, COL14A1, COL15A1, COL18A1, COL1A1, COL1A2, COL28A1, COL3A1, COL4A1, COL4A2, COL5A1, COL6A1, COL6A3, COLEC12, COMP, COTL1, CP, CPB2, CPN1, CPN2, CPQ, CPVL, CRELD1, CRISP3, CRP, CRTAC1, CSF1, CSF1R, CSPG4, CST6, CSTB, CTBS, CTSB, CTSF, CTSH, CTSK, CTSL, CTSO, CTSS, CTSV, CUTA, CXADR, CXCL12, CXCL16, CYTL1, DAG1, DBI, DCD, DDAH1, DDB1, DDR1, DEFA1, DEFA3, DGCR2, DIPK1C, DKK3, DLD, DLK2, DLST, DMXL2, DNAAF1, DNAJC3, DNASE2, DNER, DOCK10, DPP7, DSC3, DSG2, DTD1, ECM1, ECM2, ECRG4, EDN3, EFEMP2, EFNA1, EFNA3, EFNB1, EFNB2, EGFR, EIF4G3, EMILIN1, EMILIN2, ENDOD1, ENO1, ENO2, ENPP6, EPDR1, EPHA10, EPHA5, EPHA7, EPHB2, EPHB6, ERAP1, ERP44, ESAM, EXT2, EXTL2, F10, F11, F12, F13A1, F13B, F2, F5, F9, FAIM2, FAM20C, FAM234B, FAP, FAT2, FBLN2, FBLN5, FBLN7, FBN1, FCGBP, FCGR2A, FCGR2C, FCGR3A, FCGR3B, FETUB, FGA, FGB, FGFR2, FGFR3, FGL2, FITM1, FKBP1A, FLNA, FMOD, FN1, FOLR1, FOLR2, FRRS1L, FRZB, FSCN1, FSTL1, FSTL3, FUCA1, FUCA2, GAA, GALNS, GALNT1, GALNT15, GALNT16, GALNT18, GALNT2, GALNT6, GALNT7, GANAB, GAP43, GAPDH, GAPDHS, GAS6, GBA1, GC, GDA, GDI1, GDI2, GFRA2, GGCT, GLDN, GLG1, GLO1, GM2A, GMFB, GMFG, GNPTG, GNRH1, GOLIM4, GOT1, GOT2, GPC1, GPI, GPNMB, GPR158, GPR37, GPR37L1, GPX3, GRB2, GRN, GSN, GSS, GSTO1, GSTP1, HABP2, HAVCR2, HBB, HBD, HEG1, HEXA, HEXB, HFE, HGFAC, HJV, HLA-A, HLA-C, HLA-G, HP, HPRT1, HPX, HRG, HS6ST2, HSP90B1, HSPA1A, HSPA5, HSPA8, HSPA9, HSPG2, HTRA1, HYAL1, HYI, HYOU1, ICAM5, IDS, IGF2, IGF2R, IGFALS, IGFBP2, IGFBP3, IGFBP4, IGFBP6, IGLL1, IL18BP, IL6R, IMPA1, ISLR, ISLR2, ITGBL1, ITIH1, ITIH3, ITIH4, ITIH5, JAM2, JAM3, JCHAIN, KDM2A, KIAA0319L, KIAA1549L, KIT, KITLG, KLK6, KNG1, KRT1, KRT12, KRT16, KRT18, KRT222, KRT24, KRT26, KRT27, KRT28, KRT5, KRT6B, KRT9, LAIR1, LAIR2, LAMA2, LAMB1, LAMB2, LAMC1, LAMP1, LAMP2, LBP, LCAT, LCP1, LDHA, LDHAL6A, LDHB, LDHC, LFNG, LGALS1, LGALS3, LGALS3BP, LINGO1, LMAN1, LMAN2, LOC102724971, LRP1, LRP11, LRP1B, LRP8, LRRC4, LRRC4B, LRRN1, LRRTM2, LSAMP, LSR, LTBP1, LUM, LYNX1, LYVE1, LYZ, MAG, MAN1A1, MAN1A2, MAN1B1, MAN1C1, MAN2A1, MAN2A2, MAN2B2, MANEAL, MANSC1, MASP1, MCAM, MDGA1, MDGA2, MDH1, MDK, MEGF10, MEGF8, MEGF9, MELTF, MERTK, METRNL, MFGE8, MFRP, MGAT1, MGAT2, MGAT3, MGAT5, MGP, MIA, MIA3, MIF, MINPP1, MLEC, MMP11, MMP14, MMP17, MMP2, MMRN2, MOG, MPZ, MRC1, MRC2, MSLN, MSTN, MT1A, MT1B, MT1E, MT1F, MT3, MXRA7, MXRA8, MYDGF, MYOC, NAGA, NAGLU, NAXE, NCAM1, NCMAP, NDRG2, NDRG4, NDST1, NECTIN1, NEFL, NEGR1, NENF, NFASC, NGFR, NID1, NOTCH2, NOTCH3, NPDC1, NPEPPS, NPM1, NPPC, NPTX1, NPTXR, NPY, NRGN, NRN1, NRP2, NRXN1, NSG1, NTM, NTNG1, NTRK3, NXPH4, OAF, OGN, OLFM2, OLFML2A, OLFML3, OMD, OMG, OPTN, ORM1, ORM2, OXT, P4HB, PALM, PARK7, PBXIP1, PCDH10, PCDH17, PCDH9, PCDHAC2, PCDHGC3, PCDHGC5, PCOLCE, PCYOX1, PDGFB, PDGFRB, PDIA3, PDIA4, PDYN, PEBP1, PEBP4, PENK, PEPD, PFN1, PGAM1, PGAM4, PGK1, PGLYRP2, PGM1, PGRMC1, PGRMC2, PHLDB3, PI16, PIGR, PIK3IP1, PKM, PLBD2, PLD3, PLD4, PLEKHB1, PLG, PLGLB1, PLGLB2, PLOD1, PLOD3, PLS1, PLTP, PLXDC1, PLXNB2, PLXNB3, PNOC, PODXL2, PON1, PON3, POTEE, POTEI, PPIA, PPIAL4A, PPIB, PPIC, PPP5C, PRAP1, PRCP, PRDX1, PRDX2, PRDX4, PRDX6, PRELP, PRG4, PRKCSH, PRNP, PROC, PROZ, PRRT2, PRSS23, PSAP, PSAT1, PTPRF, PTPRG, PTPRJ, PTPRS, PTPRZ1, PVALB, PVR, QDPR, QPCT, QSOX1, RAB1A, RARRES2, RBP4, RCN1, RELN, RGMA, RGMB, RIDA, RNASE1, RNASE2, RNASE4, RNASET2, RPS27A, RTN1, RTN4R, S100A6, SAA1, SAA4, SCG2, SCG3, SCG5, SCN3B, SCN4B, SCRG1, SCUBE2, SDF4, SELENBP1, SELENOM, SELENOP, SELL, SELPLG, SEMA3A, SEMA3B, SEMA3C, SEMA3G, SEMA4B, SEMA6A, SEMA6D, SERPINA1, SERPINA10, SERPINA3, SERPINA4, SERPINA5, SERPINA6, SERPINC1, SERPIND1, SERPINE2, SERPINF2, SERPING1, SEZ6, SFRP4, SGCE, SH3BGRL, SH3BGRL3, SHBG, SHISA5, SHISA6, SHISA8, SIAE, SIGLEC14, SIRPA, SIRPB1, SIRPG, SLC6A1, SLITRK4, SLPI, SMPD1, SMPDL3A, SMPDL3B, SNCA, SNCG, SNED1, SOD2, SORCS2, SORT1, SPARCL1, SPINK6, SPINT1, SPINT2, SPOCK2, SPOCK3, SPON2, SPRING1, SRPX, SSC5D, SST, ST6GAL2, ST6GALNAC1, ST8SIA3, STC2, STK31, STMN1, STMN4, SULF2, SUN3, SUSD5, SYT1, TAGLN, TALDO1, TATDN1, TEX15, TF, TFRC, TGFBI, TGFBR3, TGM4, TGOLN2, THBS1, THBS4, THY1, TIMP1, TIMP2, TIMP4, TK2, TKT, TMED7, TMEFF1, TMEM132A, TMEM132B, TMEM132D, TMEM25, TMPRSS13, TMSB4X, TMSB4Y, TNFRSF12A, TNFRSF21, TPBG, TPD52, TPI1, TPP1, TREM2, TTR, TWSG1, TXN, TXNDC5, TYRO3, UACA, UBA52, UBB, UBC, UBE2V1, UBQLN1, UBQLN4, UCHL1, UGT8, UNC5B, UNC5C, UNC5D, VAPA, VASN, VCAM1, VCAN, VSIG4, VSTM2B, VTN, VWA1, VWC2, VWF, WBP2, WDR1, WFDC1, WFDC2, WFIKKN1, WFIKKN2, XAB2, XPNPEP1, XXYLT1, XYLT1, YWHAB, YWHAE, YWHAG, YWHAZ, ZP2
Column: DAD2-14-e12286-s002.xlsx-Table_S5-Unnamed_1
Caption: or homologous genes into protein scores and pooled the data (5039 proteins, see Table **S1**)  Supporting information  Click here for additional data file

Genes (957): A1BG, A2M, ABCA2, ABCB9, ABHD14A, ABI3BP, ACE, ACHE, ACTA1, ACTB, ACTBL2, ACTG1, ADA2, ADAM10, ADAM11, ADAM15, ADAM22, ADAMTS2, ADAMTS4, ADAMTS8, ADGRB1, ADGRB2, ADGRB3, ADGRL1, ADGRL3, ADIPOQ, AEBP1, AFM, AGA, AGRN, AGT, AHSG, AJAP1, ALB, ALCAM, ALDOA, ALDOC, AMBP, AMY2B, ANG, ANGPTL2, ANPEP, ANXA5, AP2B1, APCS, APLP1, APLP2, APOA1, APOA2, APOA4, APOC1, APOE, APOH, APOL1, APOM, ARMH4, ARSA, ASAH1, ASPH, ATF6B, ATP6AP1, ATP6AP2, ATRN, AXL, AZGP1, B2M, B3GNT2, B3GNT9, B4GALT1, B4GALT5, B4GAT1, BASP1, BCAM, BCAN, BCHE, BDNF, BGN, BLMH, BMP1, BPNT2, BSG, BTD, C11orf87, C16orf89, C1QTNF3, C1QTNF4, C1R, C1S, C1orf56, C2, C3, C4B, C5, C7, C8A, C8G, CA1, CA10, CA11, CA2, CA4, CACHD1, CACNA2D1, CACNA2D2, CACNA2D3, CADM1, CADM2, CADM3, CADM4, CALB1, CALCA, CALM1, CALR, CAMK2A, CAMK2D, CANT1, CANX, CAPG, CARTPT, CAT, CBLN1, CBLN2, CBLN3, CBLN4, CBR1, CBR3, CCDC126, CCER2, CCK, CCN2, CCN3, CD109, CD14, CD248, CD44, CD59, CD5L, CD81, CD9, CD93, CD99L2, CDH10, CDH11, CDH13, CDH15, CDH18, CDH2, CDH5, CDH7, CDH8, CEL, CELSR2, CEMIP, CETP, CFB, CFD, CFH, CFHR1, CFHR2, CFI, CFL1, CFP, CGREF1, CHAD, CHGA, CHGB, CHI3L1, CHL1, CHRD, CHRDL1, CHST10, CHST15, CHST8, CKB, CLEC11A, CLEC3B, CLIC1, CLIC4, CLN5, CLSTN1, CLSTN2, CLSTN3, CLU, CLUL1, CNDP1, CNR1, CNTFR, CNTN1, CNTN2, CNTN3, CNTN4, CNTN6, CNTNAP2, CNTNAP4, CNTNAP5, COCH, COL12A1, COL14A1, COL15A1, COL18A1, COL1A1, COL1A2, COL28A1, COL3A1, COL4A1, COL4A2, COL5A1, COL6A1, COL6A3, COLEC12, COMP, COTL1, CP, CPB1, CPB2, CPD, CPE, CPN1, CPN2, CPQ, CPVL, CRABP1, CRELD1, CRISP3, CRP, CRTAC1, CSF1, CSPG4, CSPG5, CST3, CST6, CSTB, CTBS, CTSB, CTSD, CTSF, CTSH, CTSK, CTSL, CTSO, CTSS, CTSV, CTSZ, CUTA, CXADR, CXCL12, CYTL1, DAG1, DBI, DCC, DCD, DCN, DDAH1, DDB1, DDR1, DEFA1, DEFA3, DES, DGCR2, DIPK1C, DIPK2B, DKK3, DLD, DLK2, DLST, DMXL2, DNAAF1, DNAJC3, DNASE2, DNER, DOCK10, DPP6, DPP7, DSC2, DSC3, DSG2, DTD1, ECM1, ECM2, ECRG4, EDN3, EFCAB14, EFNA1, EFNA3, EFNB1, EFNB2, EGFR, EIF4G3, EMILIN1, EMILIN2, ENDOD1, ENO1, ENO2, ENPP2, ENPP6, EPDR1, EPHA4, EPHA5, EPHA7, EPHB2, EPHB6, ERAP1, ERP44, ESAM, EXOC3L4, EXT2, EXTL2, F10, F11, F12, F13A1, F13B, F2, F5, F9, FABP3, FABP5, FAIM2, FAM20C, FAM3C, FAP, FAT2, FBLN2, FBLN5, FBLN7, FBN1, FCGBP, FCGR2A, FCGR2C, FCGR3B, FCN3, FETUB, FGA, FGB, FGFR1, FGFR2, FGFR3, FGL2, FITM1, FKBP1A, FLNA, FMOD, FN1, FOLR1, FOLR2, FRMPD1, FRRS1L, FRZB, FSCN1, FSTL1, FSTL3, FSTL4, FSTL5, FUCA1, FUCA2, GAA, GALNS, GALNT10, GALNT13, GALNT15, GALNT16, GALNT18, GALNT2, GALNT6, GALNT7, GANAB, GAP43, GAPDH, GAPDHS, GAS6, GASK1B, GBA1, GC, GDA, GDF11, GDI1, GDI2, GFRA2, GGCT, GGH, GLDN, GLG1, GLO1, GLRX, GM2A, GMFB, GMFG, GNAS, GNPTG, GNRH1, GOLIM4, GOLM1, GOLM2, GOT1, GOT2, GPC1, GPI, GPNMB, GPR158, GPR37, GPR37L1, GPX3, GRB2, GRIA2, GRIA4, GRN, GSN, GSS, GSTO1, GSTP1, HABP2, HAPLN4, HBA1, HBB, HBD, HBZ, HEG1, HEXA, HEXB, HGFAC, HJV, HLA-G, HP, HPR, HPRT1, HPX, HRG, HS6ST2, HS6ST3, HSP90B1, HSPA13, HSPA1A, HSPA5, HSPA8, HSPA9, HSPG2, HTRA1, HYI, HYOU1, ICAM2, ICAM5, ICOSLG, IDS, IFNAR2, IGF2, IGF2R, IGFALS, IGFBP2, IGFBP3, IGFBP4, IGFBP7, IGLL1, IGLON5, IGSF21, IGSF8, IL18BP, IL6R, IMPA1, ISLR, ISLR2, ITGBL1, ITIH1, ITIH2, ITIH4, ITIH5, JAM2, JAM3, JCHAIN, KCTD12, KDM2A, KIAA0319, KIAA0319L, KIAA1549L, KIT, KITLG, KLK11, KLK6, KLKB1, KNG1, KRT10, KRT12, KRT16, KRT18, KRT2, KRT24, KRT26, KRT27, KRT28, KRT5, KRT6B, KRT9, L1CAM, LAIR1, LAIR2, LAMA2, LAMB1, LAMB2, LAMC1, LAMP1, LAMP2, LBP, LCAT, LCP1, LDHA, LDHAL6A, LDHB, LDHC, LFNG, LGALS1, LGALS3, LGALS3BP, LINGO1, LMAN1, LMAN2, LOC102724971, LRP1, LRP11, LRP1B, LRP8, LRRC4, LRRC4B, LRRN1, LRRTM2, LSAMP, LSR, LTBP1, LTBP2, LTBP4, LTF, LUM, LY6H, LYNX1, LYVE1, LYZ, MAG, MAN1A1, MAN1A2, MAN1B1, MAN1C1, MAN2A1, MAN2A2, MANBA, MANEAL, MANSC1, MAPT, MARCKS, MASP1, MCAM, MDGA1, MDGA2, MDH1, MDH2, MDK, MDN1, MEGF10, MEGF8, MEGF9, MELTF, MERTK, METRN, METRNL, MFGE8, MFRP, MGAT1, MGAT2, MGAT3, MGAT5, MGP, MIA, MIA3, MINPP1, MLEC, MMP14, MMP17, MMRN2, MOG, MPZ, MRC1, MRC2, MSLN, MSN, MST1, MSTN, MT1A, MT1F, MT3, MXRA7, MXRA8, MYDGF, MYOC, NAGA, NAGLU, NAXE, NCAM1, NCAM2, NCAN, NCMAP, NCSTN, NDRG2, NDRG4, NDST1, NECTIN1, NEFL, NEGR1, NELL2, NENF, NEO1, NFASC, NGFR, NICOL1, NID1, NLGN1, NLGN2, NOTCH2, NOTCH3, NPC2, NPDC1, NPEPPS, NPM1, NPPC, NPTN, NPTX1, NPTX2, NPTXR, NPY, NRCAM, NRGN, NRN1, NRXN1, NRXN2, NRXN3, NSG1, NTM, NTNG1, NTRK2, NTRK3, NUCB1, NUCB2, NXPH1, NXPH4, OGN, OLFM1, OLFML2A, OLFML3, OMD, OMG, OPCML, OPTN, ORM1, OXT, P4HB, PALM, PAM, PAPLN, PARK7, PBXIP1, PCDH1, PCDH10, PCDH17, PCDH7, PCDH9, PCDHAC2, PCDHGC3, PCDHGC5, PCMT1, PCOLCE, PCSK1, PCSK1N, PCSK2, PCYOX1, PDGFA, PDGFB, PDGFRB, PDIA3, PDYN, PEBP1, PEBP4, PENK, PEPD, PFN1, PGAM1, PGAM4, PGK1, PGLYRP2, PGM1, PGRMC1, PGRMC2, PHLDB3, PIK3IP1, PKM, PLA2G15, PLBD2, PLD3, PLD4, PLEKHB1, PLG, PLGLB1, PLGLB2, PLOD1, PLOD3, PLS1, PLTP, PLXDC1, PLXDC2, PLXNB2, PLXNB3, PNOC, PODXL2, POMGNT1, PON1, PON3, POTEE, POTEI, PPIA, PPIAL4A, PPIB, PPIC, PPP5C, PRAP1, PRCP, PRDX1, PRDX2, PRDX4, PRDX6, PRELP, PRG4, PRKCSH, PRNP, PROCR, PROS1, PROZ, PRRG1, PRRT2, PRRT3, PRSS1, PRSS23, PSAP, PSAT1, PTGDS, PTN, PTPRF, PTPRG, PTPRJ, PTPRN, PTPRN2, PTPRS, PTPRZ1, PVALB, PVR, PZP, QDPR, QSOX1, QSOX2, RAB1A, RAD23B, RARRES2, RBP4, RCN2, RELN, RGMA, RGMB, RIDA, RNASE1, RNASE2, RNF13, ROBO1, ROBO2, RTN1, RTN4R, RTN4RL1, RTN4RL2, S100A6, SAA1, SAA4, SCG2, SCG3, SCG5, SCN3B, SCN4B, SCRG1, SCUBE2, SDF4, SELENOM, SELENOP, SELL, SELPLG, SEMA3A, SEMA3B, SEMA3C, SEMA3G, SEMA4B, SEMA6A, SEMA6D, SEMA7A, SERPINA1, SERPINA3, SERPINA4, SERPINA5, SERPINA6, SERPINA7, SERPINC1, SERPIND1, SERPINE2, SERPINF2, SERPING1, SERPINI1, SEZ6, SEZ6L, SEZ6L2, SFRP4, SGCE, SH3BGRL, SH3BGRL3, SHBG, SHISA5, SHISA6, SHISA8, SIAE, SIGLEC14, SIGLEC5, SIRPA, SIRPB1, SIRPG, SLC38A10, SLC39A10, SLC3A2, SLC5A5, SLC6A1, SLIT1, SLITRK1, SLITRK4, SLITRK5, SLPI, SMOC1, SMPD1, SNCA, SNCG, SNED1, SOD1, SOD3, SORCS1, SORCS2, SORCS3, SORL1, SORT1, SPARC, SPARCL1, SPINK6, SPINT1, SPINT2, SPOCK1, SPOCK2, SPOCK3, SPON1, SPP1, SPRING1, SRPX, SSC5D, SST, ST6GALNAC1, ST8SIA3, ST8SIA5, STC2, STK31, STMN4, SULF2, SUN3, SUSD5, SYT1, TAC3, TAFA5, TAGLN, TATDN1, TCN2, TEX15, TF, TFRC, TGFBI, TGM4, TGOLN2, THBS1, THBS2, THBS4, THY1, TIMP1, TIMP2, TIMP4, TK2, TKT, TMED7, TMEFF1, TMEM132A, TMEM132B, TMEM132C, TMEM25, TMEM59L, TMPRSS13, TMSB4X, TMSB4Y, TNFRSF12A, TNFRSF21, TNR, TNXB, TPBG, TPD52, TPI1, TPM1, TPP1, TREM2, TRHDE, TTR, TUBA1A, TWSG1, TXN, TXNDC5, TYRO3, UACA, UBA52, UBB, UBC, UBE2V1, UBQLN1, UBQLN4, UCHL1, UGT8, UNC5B, UNC5C, UNC5D, UQCC4, USH2A, VASN, VCAM1, VCAN, VGF, VIM, VSIG4, VSTM2A, VSTM2B, VTN, VWA1, VWC2, VWF, WBP2, WDR1, WFDC1, WFDC2, WFIKKN1, WFIKKN2, XAB2, XPNPEP1, XXYLT1, XYLT1, YIPF3, YWHAE, YWHAG, YWHAZ, ZP2
Column: DAD2-14-e12286-s002.xlsx-Table_S6-Unnamed_1
Caption: or homologous genes into protein scores and pooled the data (5039 proteins, see Table **S1**)  Supporting information  Click here for additional data file

Genes (774): A2M, ABCA2, ABCB9, ABHD14A, ABI3BP, ACE, ACHE, ACTA1, ACTB, ACTBL2, ACTG1, ADA2, ADAM11, ADAMTS2, ADAMTS4, ADAMTS8, ADGRB3, ADGRL1, ADGRL3, ADIPOQ, AEBP1, AFM, AGT, AHSG, AJAP1, ALB, ALCAM, ALDH1A1, ALDOA, ALDOC, AMBP, AMY2B, ANGPTL2, ANGPTL7, ANPEP, ANXA5, AP2B1, APCS, APLP1, APOA1, APOA2, APOA4, APOC1, APOH, APOL1, APOM, ARMH4, ASAH1, ASPH, ATF6B, ATP6AP1, ATP6AP2, AXL, AZGP1, B3GNT2, B3GNT9, B4GALT1, B4GAT1, BCAN, BCHE, BGN, BLMH, BMP1, BPNT2, BSG, BTD, C11orf87, C16orf89, C1QTNF3, C1QTNF4, C1R, C1RL, C1S, C1orf56, C3, C4A, C4B, C5, C7, C8A, C8G, CA1, CA11, CA2, CACHD1, CACNA2D3, CADM1, CADM2, CADM4, CALB1, CALCA, CALM1, CALR, CANT1, CANX, CAPG, CARTPT, CAT, CBLN2, CBLN3, CBLN4, CBR1, CBR3, CCK, CCN2, CD14, CD200, CD5L, CD81, CD9, CD93, CD99L2, CDH10, CDH11, CDH13, CDH15, CDH2, CDH5, CDH7, CDH8, CDKL1, CEL, CEMIP, CETP, CFB, CFH, CFHR1, CFHR2, CFI, CFL1, CFP, CHAD, CHI3L1, CHL1, CHRD, CHRDL1, CHST15, CKB, CLEC11A, CLEC3B, CLIC1, CLIC4, CLSTN1, CLSTN2, CLU, CNDP1, CNR1, CNTN2, CNTN3, CNTN4, CNTN6, CNTNAP2, CNTNAP4, CNTNAP5, COCH, COL14A1, COL18A1, COL1A1, COL1A2, COL28A1, COL3A1, COL4A1, COL4A2, COL5A1, COL6A1, COL6A3, COLEC12, COMP, COTL1, CP, CPB1, CPB2, CPN1, CPN2, CPQ, CPVL, CRELD1, CRISP3, CRP, CRTAC1, CSF1, CSPG4, CST3, CST6, CSTB, CTSB, CTSF, CTSH, CTSK, CTSO, CTSS, CTSV, CUTA, CXADR, CXCL12, CYTL1, DAG1, DBI, DCD, DCN, DDAH1, DDB1, DDR1, DEFA1, DEFA3, DGCR2, DIPK1C, DKK3, DLD, DLK2, DLST, DMXL2, DNAAF1, DNAJC3, DNASE2, DNER, DOCK10, DPP10, DPP7, DPT, DSC3, DSG2, DTD1, ECM1, ECM2, ECRG4, EDN3, EFNA1, EFNA3, EFNB1, EFNB2, EGFR, EIF4G3, EMILIN1, EMILIN2, ENDOD1, ENO1, ENO2, ENPP6, EPDR1, EPHA5, EPHA7, EPHB2, EPHB6, ERAP1, ERP44, ESAM, EXOC3L4, EXT2, EXTL2, F10, F11, F12, F13A1, F13B, F2, F9, FAIM2, FAM20C, FAM234B, FAP, FAT2, FBLN2, FBLN5, FBLN7, FBN1, FCGBP, FCGR2A, FCGR2C, FCGR3A, FCGR3B, FETUB, FGA, FGB, FGFR2, FGFR3, FGL2, FITM1, FKBP1A, FLNA, FN1, FOLR2, FRRS1L, FRZB, FSCN1, FSTL1, FUCA1, FUCA2, GAA, GALNS, GALNT15, GALNT16, GALNT18, GALNT2, GALNT7, GANAB, GAP43, GAPDH, GAPDHS, GAS6, GBA1, GC, GDA, GDI1, GDI2, GFRA2, GGCT, GLDN, GLG1, GLO1, GM2A, GMFB, GMFG, GNPTG, GNRH1, GNS, GOLIM4, GOT1, GOT2, GPC1, GPI, GPNMB, GPR158, GPR37, GPR37L1, GPX3, GRB2, GRN, GSN, GSS, GSTO1, GSTP1, HABP2, HBA1, HBB, HBD, HBZ, HEG1, HEXA, HEXB, HGFAC, HJV, HLA-G, HP, HPRT1, HPX, HRG, HS6ST2, HSP90B1, HSPA1A, HSPA5, HSPA8, HSPA9, HSPE1, HSPG2, HYI, HYOU1, ICAM1, ICAM5, ICOSLG, IDS, IGF2, IGF2R, IGFALS, IGFBP2, IGFBP3, IGFBP4, IGLL1, IL18BP, IL6R, IMPA1, INPP5D, ISLR, ISLR2, ITGBL1, ITIH1, ITIH4, ITIH5, JAM2, JAM3, JCHAIN, KDM2A, KIAA0319L, KIAA1549L, KIT, KITLG, KLK6, KNG1, KRT12, KRT16, KRT18, KRT222, KRT24, KRT26, KRT27, KRT28, KRT5, KRT6B, KRT9, LAIR1, LAIR2, LAMA2, LAMA4, LAMB2, LAMC1, LAMP1, LAMP2, LBP, LCAT, LCP1, LDHA, LDHAL6A, LDHB, LDHC, LFNG, LGALS1, LGALS3BP, LINGO1, LMAN1, LMAN2, LOC102724971, LRP1, LRP11, LRP1B, LRP8, LRRC4, LRRC4B, LRRN1, LRRTM2, LSAMP, LSR, LTBP1, LTBP2, LTBP4, LUM, LYNX1, LYVE1, LYZ, MAG, MAN1A1, MAN1A2, MAN1B1, MAN1C1, MAN2A1, MAN2A2, MANEAL, MANSC1, MAPT, MARCKS, MASP1, MATN2, MDGA1, MDGA2, MDH1, MDH2, MDK, MEGF10, MEGF8, MEGF9, MELTF, MERTK, METRN, METRNL, METTL18, MFAP4, MFGE8, MGAT1, MGAT2, MGAT3, MGAT5, MGP, MIA3, MINPP1, MLEC, MMP14, MMP17, MMRN2, MRC1, MRC2, MSLN, MSTN, MT1A, MT1F, MT3, MXRA7, MXRA8, MYDGF, MYOC, NAGA, NAXE, NCAM1, NCSTN, NDRG2, NDRG4, NDST1, NEFL, NEGR1, NENF, NFASC, NGFR, NID1, NOTCH2, NOTCH3, NPDC1, NPEPPS, NPM1, NPPC, NPTX1, NPTXR, NPY, NRGN, NRN1, NRP2, NRXN1, NSG1, NTM, NTNG1, NTRK3, NXPH1, NXPH4, OLFML3, OMD, OMG, OPTN, ORM1, ORM2, OXT, P4HB, PALM, PARK7, PBXIP1, PCDH10, PCDH17, PCDH8, PCDH9, PCDHAC2, PCDHGC3, PCDHGC5, PCOLCE, PCSK1N, PCYOX1, PDGFA, PDGFB, PDGFRB, PDIA3, PDYN, PEBP1, PEBP4, PENK, PEPD, PGAM1, PGAM4, PGK1, PGK2, PGLYRP2, PGM1, PGRMC1, PHLDB3, PIK3IP1, PKM, PLBD2, PLD3, PLD4, PLEKHB1, PLG, PLGLB1, PLGLB2, PLOD1, PLOD3, PLS1, PLTP, PLXDC1, PLXNB2, PLXNB3, PNOC, PODXL2, PON1, PON3, POTEE, POTEI, PPIA, PPIAL4A, PPIB, PPIC, PPP5C, PRAP1, PRCP, PRDX1, PRDX2, PRDX4, PRDX6, PRG4, PRKCSH, PRNP, PROZ, PRRT2, PRSS23, PSAP, PSAT1, PTPRF, PTPRG, PTPRJ, PTPRN2, PTPRS, PTPRZ1, PVALB, PVR, QDPR, QSOX1, RAB1A, RARRES2, RBP4, RELN, RGMA, RGMB, RIDA, RNASE1, RNASE2, RNF13, RTN1, RTN4R, S100A6, S100B, SAA1, SAA4, SCG2, SCG3, SCG5, SCN3B, SCN4B, SCRG1, SCUBE2, SDF4, SELENBP1, SELENOM, SELENOP, SELL, SELPLG, SEMA3A, SEMA3B, SEMA3C, SEMA3G, SEMA4B, SEMA6A, SEMA6D, SERPINA1, SERPINA10, SERPINA3, SERPINA4, SERPINA5, SERPINA6, SERPINA7, SERPINC1, SERPIND1, SERPINE2, SERPINF2, SERPING1, SEZ6, SFRP4, SGCE, SH3BGRL, SH3BGRL3, SHISA5, SHISA6, SHISA8, SIAE, SIGLEC14, SIGLEC5, SIRPA, SIRPB1, SIRPG, SLC3A2, SLC5A5, SLC6A1, SMPD1, SNCA, SNCG, SNED1, SORCS2, SORL1, SORT1, SPARCL1, SPINK6, SPINT1, SPINT2, SPOCK2, SPOCK3, SPP1, SPRING1, SRPX, SSC5D, SST, ST6GALNAC1, ST8SIA3, STC2, STK31, STMN4, SULF2, SUN3, SUSD5, SYT1, TAGLN, TATDN1, TCN2, TEX15, TF, TGFBI, TGM4, TGOLN2, THBS1, THBS2, THBS4, THY1, TIMP1, TIMP2, TIMP4, TK2, TKT, TMED7, TMEFF1, TMEM132A, TMEM132B, TMEM25, TMSB4X, TMSB4Y, TNFRSF12A, TNFRSF21, TNXB, TPBG, TPD52, TPI1, TPP1, TREM2, TRIM3, TWSG1, TXN, TXNDC5, TYRO3, UACA, UBA52, UBB, UBC, UBE2V1, UBQLN1, UBQLN4, UCHL1, UGT8, UNC5B, UNC5C, UNC5D, VAPA, VASN, VCAM1, VCAN, VSIG4, VSTM2B, VTN, VWA1, VWC2, VWF, WBP2, WDR1, WFDC1, WFDC2, WFIKKN1, WFIKKN2, XAB2, XPNPEP1, XXYLT1, XYLT1, YWHAE, YWHAG, YWHAZ, ZP2
Column: DAD2-14-e12286-s002.xlsx-Table_S7-Unnamed_1
Caption: or homologous genes into protein scores and pooled the data (5039 proteins, see Table **S1**)  Supporting information  Click here for additional data file

Genes (37): ADAM10, ANG, ANGPTL7, CD200, CD81, CD9, CEL, CHGA, CHRDL1, CPB1, CTSD, DCN, ENPP2, EXOC3L4, FABP3, FABP5, IGFBP7, IL1RAP, LTBP4, MAPT, METRN, MFAP4, NUCB2, PROS1, PRSS1, PRSS2, RAD23B, SCGB1A1, SERPINA7, SLC5A5, SMOC1, SOD3, SORL1, SPP1, TCN2, THBS2, TNXB
Column: DAD2-14-e12286-s002.xlsx-Table_S9-Unnamed_1
Caption: or homologous genes into protein scores and pooled the data (5039 proteins, see Table **S1**)  Supporting information  Click here for additional data file

Genes (23): ADAM9, ALDH1A1, C1RL, CDKL1, CTSA, CTSC, EFEMP1, FBLN1, GNS, HLA-A, INPP5D, ITM2B, LAMA4, LGMN, MATN2, MB, PCDH8, PGK2, PIANP, SERPINF1, TMCC1, TRIM3, VCL
Column: DAD2-14-e12286-s002.xlsx-Table_S10-Unnamed_1
Caption: or homologous genes into protein scores and pooled the data (5039 proteins, see Table **S1**)  Supporting information  Click here for additional data file

Genes (84): ADAM15, ADAM22, ADAM23, ADAM9, APLP2, APOE, APOF, ARSA, B2M, B4GALT5, BCAM, CA10, CA4, CADM3, CBLN1, CD44, CD59, CHGB, CNTFR, CNTN1, CPE, CRABP1, CTSA, CTSZ, EFEMP1, FBLN1, FCN3, FGFR1, FRMPD1, FSTL4, FSTL5, GALNT10, GALNT13, GDF11, GGH, GOLM1, GOLM2, GPLD1, GRIA4, GZMH, HLA-A, IGFBP5, IGLON5, IGSF8, IL6ST, ITIH2, ITM2B, KIAA0319, KLKB1, L1CAM, LTF, MANBA, MB, MDN1, MST1, NBL1, NCAM2, NEO1, NID2, NLGN1, NLGN2, NPC2, NPTN, NTRK2, NUCB1, PIANP, PRRG1, PTGDS, PTN, PTPRR, QSOX2, RNASE6, ROBO1, SEMA6C, SEMA7A, SERPINF1, SMOC1, SOD3, SPARC, SPOCK1, SPON1, TAFA5, TMEM132C, TNR
Column: DAD2-14-e12286-s002.xlsx-Table_S11-Unnamed_1
Caption: or homologous genes into protein scores and pooled the data (5039 proteins, see Table **S1**)  Supporting information  Click here for additional data file

Paper: PMC9074716 (part 2 of 2)
